Paper: PMC6540575
Gene lists read by software from the paper's tables and supplementary files (Rummagene). Names were converted to human gene symbols, whatever the organism studied; row order is not kept.

Column: 12943_2019_Article_1033.nxml--M
Caption: a dynamic and reversible process which was corroborated by the discovery of ‘eraser’ in 20**1**  Multiple functions exerted by m6A RNA methylation in various diseasesMETTL3METTL14WTAPFTOYTHDF2ALKBH5METTL3/14IGF2BP1
Genes (7): ALKBH5, FTO, IGF2BP1, METTL14, METTL3, WTAP, YTHDF2
